Source: Rummagene, which extracts columns of genes from supplementary tables. Genes are given as human symbols even where the study used another organism, and not in the table's order.

Genes (530): ABCB1 ABCE1 ABLIM2 ABLIM3 ACSL3 ACTB ACVR1 ACVR2A ADD3 ADHFE1 ADRA2B ADRB2 AHI1 AKIRIN2 AKR1A1 ALDH1A2 ALDOA ALG10 ALG14 ALOX12 AMDHD2 AMN1 ANAPC4 ANKRD2 ANXA13 ANXA7 APLP2 APOL1 ARF3 ARHGAP17 ARHGAP26 ARHGAP6 ARPP19 ATP10A ATP2B1 ATP6V0D2 ATP6V1A B3GAT3 B4GALT1 B4GALT2 B9D2 BAG6 BAHD1 BATF2 BCL2A1 BGN BRSK2 BTG4 BTN3A3 C10orf95 C1QB C1orf115 C4BPA CA9 CACNA1G CACNA1H CALHM1 CAMK2G CAMSAP2 CAPN12 CAPRIN2 CASP8 CAVIN3 CBL CCDC174 CCKAR CCL17 CCL19 CCL7 CCNC CCT6A CD244 CDC25A CDH4 CDHR5 CDKN2B CEACAM1 CEBPG CEPT1 CFAP298 CFB CHMP1B CHST15 CIDEC CIRBP CLIP2 CNNM1 CNR1 CNTN2 CNTN6 COL4A1 COL6A6 COL8A1 COP1 COPS4 COQ10B CPEB1 CPEB4 CREB3 CREB5 CSPP1 CST1 CST2 CTNND1 CTNND2 CTSB CTSG CTSL CUX1 CX3CR1 CXCL2 CXCL8 DAD1 DAGLB DALRD3 DCN DCTN4 DDR2 DEF6 DENND4C DIRAS1 DKC1 DLG1 DLG3 DLST DMTN DNMT1 DPF3 DPH1 DPYSL2 DRD5 DYNC1H1 DYNLT3 E2F3 EBP ECM1 EDEM3 EDN3 EFEMP2 EHBP1L1 EIF2S1 EIF3L EIF4G1 ELAPOR1 ELF4 ELL EMX2 ENO3 ENOX1 ENTHD1 ENTPD5 EPAS1 EPB41L4B EPOR ERF ERG ETV5 EXOSC8 F11 F11R FADD FAIM2 FAR1 FBXO44 FGD4 FGR FKBP6 FLT1 FNDC1 FRMD4A FRY FSTL1 GABRA1 GAPT GATA3 GFM1 GLCE GNAO1 GP2 GPR3 GPS2 GSTM3 HBEGF HBP1 HDX HHIP HIC1 HIKESHI HIVEP1 HIVEP2 HLA-DOA HLA-DRB5 HMGB2 HOXA9 HOXC13 HOXD3 HPCAL1 HPGDS HPR HRC HS3ST4 HSBP1 HSD17B11 ICOSLG ID3 IDH3B IDI1 IFIT2 IFITM3 IFNA4 IFNGR1 IFNW1 IFTAP IGBP1 IGF1R IGF2R IGFBP5 IL13RA1 IL23A IL2RA IL2RB IL2RG IL6R IL7R INCENP INHBA INIP INPP1 INPPL1 IRAK4 IRX3 IRX4 IRX6 ISL1 ISL2 ITCH ITGA8 ITGAV ITGB7 JAG1 JAKMIP1 JAM3 JMJD1C KBTBD8 KCNA5 KCNG1 KCNIP1 KCNJ3 KCNN1 KIF1C KIF9 KLF3 KLK9 KNG1 KRT4 KYAT1 LAD1 LAMC2 LARS1 LCP2 LDB2 LDLRAD3 LEF1 LGALS9 LOX LPAR3 LRMDA LRRC8A LRRK2 LSR LYPD3 MAD2L1 MAF MAK MAN1A2 MAN2B1 MAOB MBNL2 MDM2 MEGF10 MICB MIEN1 MME MMP14 MRPL17 MS4A6A MSH2 MSI2 MTOR MUS81 MYCT1 MYD88 MYO5C NADSYN1 NANOS1 NCDN NCF2 NCF4 NDUFB8 NDUFV1 NDUFV2 NEDD4L NEK10 NETO2 NEXN NFIX NFKB1 NFKBIA NFYB NIBAN1 NLE1 NOS2 NOX1 NOX3 NPAS2 NPAS4 NPM1 NR5A2 NRGN NT5C1A NTM NTN1 NUP85 NVL ODAPH OR4F15 OTX2 OXSR1 OXTR PAFAH1B3 PAK1 PALLD PAM PARP15 PARP8 PCBP2 PDGFB PDGFRB PEG10 PER2 PERP PHLDA2 PID1 PIK3R3 PIK3R4 PKP2 PLA2G15 PLA2G2D PLEKHH3 PLEKHM2 PLOD2 PLP1 PNLIPRP2 POLR3B POMP PPARA PPM1B PPP1R12B PPP1R13B PPP1R3C PPP2R3C PPP3CB PRDM1 PRDM13 PRIM1 PRKAA2 PRKACB PRKCH PRKCZ PRNP PSD PSEN1 PSMB11 PSMD10 PSMD8 PSME4 PTGR3 PTPN2 PTPRM PUM3 PURA RAB27A RAB33A RAB3C RAB4A RAG2 RAP1GDS1 RASEF RBM26 RGCC RHBDD2 RHOA RHOB RIMS3 RLIM RMI2 RNF183 ROR2 RPL30 RPL35A RPS6KA3 RRP8 RSAD2 RSL1D1 RTKN2 RWDD2A S100A1 S100A5 SAMHD1 SARDH SART1 SAXO6 SBK1 SCG2 SCLT1 SCOC SCRG1 SDE2 SEC61A2 SELENOP SESTD1 SETD2 SEZ6L2 SHFL SHKBP1 SIAE SIX3 SKAP1 SLC14A1 SLC16A11 SLC17A2 SLC22A1 SLC24A1 SLC25A42 SLC35C1 SLC35F6 SLC36A2 SLC43A3 SLC6A5 SLC6A7 SLC6A9 SLC71A1 SLC7A5 SLC9A8 SLITRK1 SMC3 SMOC1 SNRNP25 SNRPA SNTB1 SNX16 SOCS2 SOX17 SOX5 SP4 SPACA7 SPRED1 SQLE SRC SRCIN1 SRP68 SRPX STAB1 STAP1 STC1 STIM1 SUB1 SUCO TAAR6 TAB2 TAGLN2 TBC1D21 TBCA TBCC TCIRG1 TDO2 TGM7 THEMIS2 TIMM17A TIMP3 TKT TMEM248 TMT1B TMTC3 TNFRSF19 TNFSF11 TNPO2 TNR TNXB TOPORS TPM1 TPM4 TRAPPC4 TRIB1 TRMT1L TXK TXNDC5 TXNRD2 UBAP2L UBE2S UBL3 USP9X UTP3 VAMP2 VAMP4 VAT1 VCAM1 VEGFB VEGFD VPS37B VSIG10 VTCN1 VWF WASHC1 WBP1L WFDC3 WNT11 WNT2B WT1 XAF1 XRN1 ZBTB20 ZBTB24 ZC3H11A ZCCHC3 ZFHX4 ZFPM2 ZIC1 ZP3 ZPBP2
Column: EMS117977-supplement-Supplementary_Data2.xlsx-6235_preselected_GeneSets-Unnamed_235
Caption: run the final BubbleMap analysis, we used a total of 24 selected gene sets (**Supplementary Data 2**)

Genes (535): AARS1 ABCD1 ABCD3 ABCG1 ABRACL ACOT13 ACTA1 ACVR2A ADA ADAMTS13 ADAMTS19 ADARB2 ADCY6 AGL AGO4 AK1 AKAP8 AKIRIN2 ALCAM ALDOA ALOX15 ALYREF AMMECR1 ANKS6 AP2S1 APEX2 APLN APOA4 ARL3 ARMCX3 ASB8 ASH1L ASPNAT ASTL ATG12 ATP1B1 ATP1B3 ATP2B2 ATP5MC2 ATP5PO ATP6V1A ATXN7L2 BAD BCL2 BCL2L1 BCS1L BEND4 BHLHE40 BMP2 BRSK2 BTG1 BUB3 C1QTNF4 C1QTNF7 C4A C8B CA7 CAB39L CADPS CALD1 CAMTA1 CANX CAPN11 CAPNS1 CARMIL3 CATSPER3 CCDC174 CCDC25 CCDC71L CCDC85B CCL25 CCN2 CD36 CD3G CD44 CD59 CD84 CDAN1 CDC25A CDH16 CDK11A CDK12 CDK13 CDKN1C CDYL CEBPE CELF6 CEP83 CETP CFAP184 CFH CFHR3 CFLAR CHD6 CHTOP CILP CIRBP CLU CLVS1 CNTD1 CNTN1 COL13A1 COL21A1 COL3A1 COL4A4 COL7A1 COX4I1 CPA3 CR2 CREB5 CRYAA CRYAB CSF3 CST3 CTDSPL2 CTNNAL1 CTSC CUX1 CXCL12 CXCL14 CXCL9 CYBB CYP17A1 CYP26B1 CYP46A1 CYP4A11 DACH1 DACT1 DAO DAPK1 DBN1 DCN DCUN1D5 DDX17 DDX43 DEFA1B DEPP1 DHRS3 DLST DMD DNAH2 DNAJC27 DNMT3A DOCK2 DOCK9 DPF2 DPH1 DPM3 DTX2 DUSP12 DYRK1A E2F5 EBI3 EDN1 EFNB2 EGF EHD1 EHD2 EHHADH EIF4G2 ELN ELP5 EMX1 EPN1 ERRFI1 ESRP2 ETV1 EYA4 F2 F2R FAF1 FAM50A FCER1A FEZ2 FFAR3 FHIT FHOD1 FKBPL FLT1 FMNL2 FOXP3 FPR1 FXYD5 FZD7 GALNT2 GALNT4 GALT GAP43 GAPT GARNL3 GBP1 GHDC GIP GLO1 GLS GNA12 GNAO1 GNG12 GPC3 GPR17 GPR4 GPRC5D GREM1 GRINA GRK4 GRM1 GSPT1 H1-0 H4C8 HAP1 HCCS HERC2 HES4 HFM1 HIC1 HJURP HLA-DRA HLA-DRB5 HMCN1 HNRNPC HOXA3 HOXA5 HOXC10 HOXC11 HP1BP3 HPGD HRAS HS3ST3B1 HSPA5 HSPB3 HTRA2 ID2 IFI16 IFIT3 IFNA8 IGF2 IGFBP3 IL12A IL17B IL1R1 IL2 IL20RA IL20RB IL32 INPP4A INSM1 IPO4 IPO7 IRX3 IRX4 IRX5 ISL1 ITGAV ITGB4 ITLN1 ITPR2 IZUMO4 JAG1 JAK3 JPH1 JUP KANSL1 KBTBD8 KCNJ10 KCNN2 KCNS3 KHDRBS1 KLHL2 KNL1 KRIT1 KRT33B KYNU LAMA2 LAMC2 LAMP3 LARS2 LAT LDB2 LEF1 LGALS3 LMTK2 LRP8 LRRC49 MAP7 MAPRE1 MAPRE3 MBLAC2 MBNL1 MCUR1 ME3 MEGF11 MEST MET MILR1 MORC4 MRPS6 MSI2 MSRB1 MYB MYBPC3 MYF6 MYH13 MYL6 MYO1E MYO7A NAMPT NAT10 NBAS NBL1 NCAM1 NCBP2 NDP NDRG1 NDRG2 NDUFA7 NDUFB2 NDUFB9 NEK6 NEU1 NEUROG1 NFAT5 NFATC1 NFIX NID1 NLRC5 NMT1 NOS3 NPAS2 NPR3 NR4A3 NSMAF NTSR1 NUP153 NUP214 NUP98 NXPH1 OAS1 OCRL ODR4 OLFM4 OMG OSGEPL1 OTUB1 OTX2 OXA1L P3H4 PAK3 PAPOLG PARL PCDH11Y PCDHGC3 PDE4B PDHA2 PDLIM5 PDYN PEX16 PGF PHB2 PHLDA3 PIK3C2B PLA2G4B PLD1 PNO1 POU3F1 POU3F4 PPDPF PPM1G PPME1 PPP1R12A PPP1R9B PRAF2 PRDM12 PRKCSH PRKDC PRPF38B PSMA2 PSMD11 PSME2 PSME3 PSPN PTCHD1 PTEN PTGER2 PTGER3 PTGR3 PTN PTPN2 PTPRD PTPRF PURA RAB13 RAB18 RAB5B RAD21 RAD51AP1 RALBP1 RAP1A RASGRP2 RBM23 RELN RETREG3 RETSAT RGS11 RGS7 RHBDL3 RHOD RILP RMI2 RNASEH2C RNF123 RNF128 RNF145 RNF44 RPA1 RPA3 RPL35A RPL39 RPS17 RPS6KA1 RSF1 RTN4RL2 RTP4 S100A10 S100A8 SAMTOR SAP18 SART1 SBDS SC5D SCN5A SCUBE1 SEC16B SEC24D SEMA3B SERINC5 SERPINB2 SERPINF1 SERPING1 SF3B5 SFXN3 SIRT6 SIX1 SLC11A2 SLC12A2 SLC20A1 SLC25A14 SLC25A5 SLC2A1 SLC30A7 SLC31A2 SLC35C1 SLC35H1 SLC38A11 SLC39A6 SLC39A7 SLC49A3 SMARCA2 SNRPB SNX25 SOAT1 SON SP1 SRCIN1 STAG3 STK17B SUMF1 SWAP70 SYNE4 TAB3 TAC4 TAOK1 TCIRG1 TCP1 THSD4 TIMP4 TM4SF1 TM9SF4 TMEM14A TMEM208 TMEM40 TMEM47 TMEM69 TMEM74B TMX4 TNF TNFAIP2 TNFRSF10B TNFSF4 TOPBP1 TOX TP73 TPPP3 TRIB1 TRIOBP TRMT1L TRPM7 TSC22D1 TSC22D3 TUBA1B TXNL4A TYRO3 UAP1L1 UBB UBC UBE2B UBE2J1 UBQLN1 UTP18 UTP3 VASP VDAC3 VIP VPS13A VPS45 VPS50 WARS1 WASF3 WASL WBP1L WDTC1 WRAP53 YIPF4 ZBED3 ZBED8 ZBP1 ZBTB7C ZC3H13 ZCCHC14 ZCCHC24 ZER1 ZFP36 ZFPM2 ZFY ZNF594 ZNF827
Column: EMS117977-supplement-Supplementary_Data2.xlsx-6235_preselected_GeneSets-Unnamed_236
Caption: run the final BubbleMap analysis, we used a total of 24 selected gene sets (**Supplementary Data 2**)

Genes (538): A2M AAAS AASS ABAT ABCB6 ABHD17C ABHD8 ACO1 ACTC1 ACVR2A ADAM8 ADAMTS19 ADCY6 ADCYAP1 ADD1 ADRB1 AFF1 AGR2 AGRN AGXT AIM2 AK4 AKR1A1 AKR1B1 AKT1 ALDH2 AMPD2 ANGPTL2 ANOS1 ANTXR2 AP3B1 APOA2 ARID5B ARPP21 ARV1 ASB4 ATF5 ATP2A1 ATP5F1C ATP6V1F AURKA AVP BAHD1 BAX BCAP31 BLCAP BNIP3 BTAF1 BTG1 C2CD2L C2orf68 CALB2 CALD1 CARD11 CARD9 CASK CCDC71L CCKAR CD28 CD40 CD47 CD84 CDAN1 CDK11B CDK6 CDKN1A CDYL CEBPB CELF4 CEP120 CEP95 CFL1 CGAS CHD1 CHD2 CHD4 CHRM1 CLDN5 CLIC2 CLPTM1 CLVS1 CNGB1 CNIH2 CNNM2 CNTD1 CNTN2 CNTN4 COL18A1 COL1A1 COL4A3 COL5A3 COL8A1 COL9A1 COQ4 COX17 CREB1 CREB3 CREB5 CREBRF CRELD2 CRTAM CSF1R CSNK1G2 CST4 CTPS1 CTSA CTSV CTSZ CUEDC1 CXCL2 CYB5R2 CYTH3 DACH1 DACH2 DAPK1 DCHS2 DCN DCSTAMP DDIT4L DDR2 DDX19A DDX6 DHTKD1 DHX58 DMRTB1 DNAH5 DNAH7 DNAI4 DNASE1L3 DPYSL5 DRG1 DRGX DTX1 DUSP5 DUT DYNLL1 E2F7 EDA EEF2K ELL2 EMC7 ENAH ENO3 ENPP4 EPN1 EREG ERF ERH ESCO2 ETV3 EVA1A EXOC3L1 EXOSC5 F11R F7 FAM131B FAM91A1 FBN1 FGA FIRRM FKBP5 FOSL1 FPR2 FSCN1 FST FURIN FYB1 FZD10 GADD45A GAS7 GEM GGA1 GGT5 GHRL GMFB GMPR2 GNB1 GP5 GPR119 GPR3 GRHL3 GSN GTF3C2 H3-3B HEBP2 HIF3A HMCN1 HRH3 HSD11B1 HSP90AB1 HSPD1 IDE IDH3A IDO1 IER3 IFITM2 IFT43 IGSF21 IKZF2 IKZF3 IL10RB IL1R1 IL21 IL31RA IL34 IL6ST IL7 ING3 ING4 INS INSIG1 IQGAP2 IRF4 IRX3 IRX4 IRX6 ISG20 ISL1 ITGA5 ITGB5 ITIH5 ITPKC JUN JUNB KANK1 KBTBD8 KCNMB2 KDM3A KDM6B KIF9 KLHDC7B KLHL10 KLK13 KLK9 KMT5B KPNA4 KRT5 LAMP2 LARP4B LCK LCT LDB2 LEPROTL1 LHX3 LILRB4 LIN7C LLGL1 LMTK2 LONRF3 LPP LXN LY6G5B LY96 MACROH2A2 MAGOH MAGT1 MAN2B1 MAP1A MAP1B MAPRE1 MAZ MBNL1 MBOAT1 MCRIP2 MDP1 MEGF6 MEX3A MEX3B MFF MGAT3 MGST3 MIA MICALL2 MINK1 MMP13 MMP9 MOB1B MPPE1 MRPL18 MRPL4 MRPL42 MRPL44 MRPL53 MRPL58 MSH2 MSMO1 MSX2 MTMR8 MTOR MX1 MYH11 MYO3B MYT1L NBEA NCAN NCDN NCF4 NCOA5 NDRG1 NDRG3 NDUFAB1 NDUFB2 NEK1 NF1 NFAT5 NFATC3 NFATC4 NFIX NFS1 NGF NGFR NIFK NIPBL NKD2 NLGN1 NLRC3 NMUR2 NOMO1 NOS2 NOTCH2 NOX4 NPTX1 NR3C2 NRGN NT5DC3 NUDT2 NUP62CL ODF4 OGT OIP5 OMG OR7G2 PARP1 PATL1 PAWR PCBP4 PCDH7 PCDH9 PCDHGC3 PDCD10 PDE4D PFKL PGA3 PGAP4 PGF PGRMC1 PIK3CG PIK3R3 PITPNM1 PKN3 PLA2G6 PLAUR PNKD PNOC PNRC1 POC1A POLR1C POLR3G PPA2 PPM1F PPM1G PPP1R15A PPP1R16A PPP1R9B PPP2R1A PPP4R2 PRDM13 PRDM16 PRDX1 PRELID1 PREX1 PRKAR2B PRKCQ PRKN PRR11 PRR14L PSMB8 PSMD12 PSMD14 PSMF1 PTGER4 PURA RAB11A RAB7B RAB8B RAB9A RABEP1 RAC2 RAD23B RAE1 RAN RASGRP2 RBMXL2 RBP4 RCN2 REPS2 REXO2 RFTN2 RGMA RHBDL2 RHOC RHOU RIPOR3 RNF103 RNF144B RNF152 RNF44 RNF8 RPL10 RPL18A RPL27 RPL28 RPL36 RPL37A RPS6KA4 RSF1 RTN4RL2 S100A9 SALL1 SAMD9 SAMD9L SBF2 SCN1B SCNM1 SDC2 SEC63 SERPINB2 SERPINB5 SEZ6L2 SFRP4 SFRP5 SH3BGRL SH3BP5 SH3GL2 SHKBP1 SHROOM4 SIPA1 SIRT1 SIX1 SLA2 SLC17A6 SLC25A51 SLC26A8 SLC35C1 SLC41A2 SLC43A3 SLC5A7 SLC6A15 SLC7A14 SLC9A1 SLCO1B1 SLU7 SMARCA2 SMC6 SMPD3 SMPDL3B SNCAIP SNX19 SP100 SP3 SPEN SPHK1 SPINK5 SPOCK2 SRCIN1 SRSF1 SRSF7 ST3GAL1 STK3 STRADA SUSD5 SWT1 TADA3 TBCC TBL1X TCF12 TCIRG1 TFAM THADA THOC6 TIMELESS TIMM23 TIMP4 TJP3 TLL1 TM7SF2 TMEM106C TMEM144 TMEM185A TMEM229B TMEM243 TMEM69 TNFRSF18 TNFRSF19 TNFRSF9 TNPO3 TNS1 TOR1AIP1 TOR3A TPM4 TRIB1 TRIM32 TSC22D3 TSHB TSPAN13 TSPO TTYH3 TXNL4A TYROBP UBALD2 UBE2D1 UBE2L6 UBE4B UBL3 UROD VDAC2 VPS18 VSIR VWA1 WASL WBP1L WDR72 WDR77 WNK3 WNT16 XCL1 YES1 ZC3HAV1 ZEB1 ZFYVE26 ZFYVE27 ZNF177 ZNF423 ZNF432 ZNF45 ZNF681 ZNF784 ZNHIT1
Column: EMS117977-supplement-Supplementary_Data2.xlsx-6235_preselected_GeneSets-Unnamed_237
Caption: run the final BubbleMap analysis, we used a total of 24 selected gene sets (**Supplementary Data 2**)

Genes (539): ABCB8 ABCF1 ABLIM3 ACAD11 ACADVL ACAP1 ACTL6A ADAM10 ADD3 ADH7 ADIPOQ ADK AHI1 ALAS1 ALDH1A2 ALDH1A3 ALDH3A1 ALOX5 AMPD1 ANAPC11 ANXA4 ANXA5 ANXA8 AP2M1 AP3M1 AQP8 ARHGAP19 ARL6IP5 ARMCX1 ATP1B2 ATP2A2 ATP2C2 ATP5F1B ATP5F1C ATP5MC2 ATP6V1A ATP7B ATXN7L2 B3GALT2 BABAM2 BAD BCO2 BLCAP BMAL2 BMP5 BMPR2 BRINP3 BSPRY BTAF1 BTBD2 BTG4 BUB1 C10orf90 C19orf25 C1QL1 C4BPA CA3 CA6 CACNA1I CALD1 CALHM1 CAMK2A CAMK2D CAMSAP3 CCDC116 CCL2 CCNB1 CCPG1 CD109 CD1D CD40LG CD68 CD74 CD81 CD9 CDH3 CDH6 CDYL CEBPB CEBPG CELA1 CELF2 CELF4 CENPV CEP95 CFD CHD4 CHD6 CHRNA2 CKS1B CLCN3 CLCN5 CLCNKA CLDN9 CLU CMBL CMTM6 CNNM3 CNNM4 CNTN3 COL10A1 COL13A1 COL1A1 COL4A1 COL8A2 COMMD3 COMMD8 COMT COQ10B COX7C CREB1 CREB5 CRH CRIPTO CRTAP CS CSF1 CSF2RA CST5 CTBP1 CYP1A1 DACH1 DAO DAPK2 DEDD DENND1B DHX58 DIPK2A DNAAF3 DNAH9 DNAJB12 DPYSL2 DSG4 DUSP5 DUT DYNLL1 ECI2 EGR3 EHD3 EHD4 EHF EIF4G1 ELANE EPM2AIP1 EPN1 EPN2 ERAL1 ERCC1 ERG ERGIC3 ERLIN2 ERN1 ESRP2 EYA1 FABP6 FAM76B FANCG FANCL FARSB FBXL22 FGB FGFRL1 FKBP5 FOXJ3 FOXN1 FPR3 FYN FZD5 GALNT1 GASK1B GET1 GFI1 GGNBP2 GGT6 GLRX GNAO1 GNG13 GPR176 GPR4 GPR45 GRWD1 GTF3C1 HACD3 HAGH HAND1 HBEGF HEBP1 HFE HMCN1 HMOX1 HPRT1 HRAS HS6ST3 HSP90AA1 HSPA8 HTR1B IARS2 ICA1 ID2 ID3 IDH2 IFI16 IFI44 IFIT2 IFIT3 IFNA10 IGF2 IGF2R IGFBP3 IHH IL10 IL10RB IL18RAP IL1A IL27RA IL32 IL33R IL36B IL4R INA IPO4 IRAK1 IRAK4 IRF2 IRF2BP2 IRF3 IRX6 ISG15 ISL1 ISLR ITGA3 ITGB1 JAG2 JMJD1C JOSD1 KCNB2 KCNJ5 KCNN2 KCTD12 KDM3A KDM5D KITLG KL KLHL17 KLRF2 L1CAM LAMP2 LAP3 LAX1 LBH LDB1 LEAP2 LGR4 LHFPL6 LILRB4 LMTK2 LONP1 LOXL3 LPCAT3 LPIN1 LRMDA LRRK1 LTB LY9 LYZ MAG MAP3K14 MAPRE3 MBNL2 MCHR1 MDGA2 MDM2 MDP1 MED1 MEGF8 MEIS1 MET MEX3B MICAL1 MICU1 MIEF1 MIPEP MRPL11 MRPL21 MRPL35 MRPL47 MRPL51 MSH3 MSH5 MSI1 MSI2 MSL2 MTARC1 MTLN MTPN MVB12B MYL9 NAGPA NANOS1 NCDN NCK1 NCOA2 NCR1 NDUFAB1 NEUROG1 NEXN NFIA NFYB NHLH2 NIPBL NLRP10 NODAL NOMO2 NPC2 NPEPPS NPTX1 NPTX2 NPW NR4A1 NRAS NRIP1 NRTN NRXN1 NSD2 NUSAP1 OGA OR7G3 OTULIN OTX2 OXCT2 P2RY2 PAFAH1B1 PAK3 PAK6 PARK7 PATL1 PAX3 PCMT1 PDCD4 PDHA1 PDK3 PDLIM7 PECAM1 PGK1 PGLYRP2 PHLDA1 PIAS4 PICALM PIGP PIP PIWIL3 PKN1 PLCXD1 PLEKHO1 PLP1 PLXNB1 PMEPA1 PNOC POFUT1 POLA1 POMP POP7 POPDC1 POU1F1 POU3F1 POU3F3 PPP1CB PPP1R9B PPP2R5A PPP4C PRDM16 PRDX1 PROM1 PRP4K PRPF6 PRR14L PSMB3 PSMC6 PSMD11 PSMD13 PTGES3 PTGS2 PTK2B PTN PTTG1 PVR QSOX1 RAB11FIP1 RAB21 RAB2B RAB40C RAB6B RABGAP1 RARRES2 RASL11A RB1 RBMX2 RCSD1 REL REM2 REXO2 RFX8 RHBG RHO RHOB RHOT1 RICTOR RLIM RNF13 RNF145 RNPEP RO60 ROM1 RP2 RPL18 RPL23 RPS16 RPS6 RSPO3 RXFP4 SAMHD1 SATB1 SBF2 SCAF11 SCARF2 SCG3 SCN5A SCNN1B SCRN3 SDCBP SECTM1 SEMA6A SERPINA11 SESN3 SEZ6 SGMS1 SIRT4 SKAP1 SKIC8 SLAMF7 SLC10A2 SLC12A5 SLC13A5 SLC17A2 SLC17A6 SLC18A2 SLC26A6 SLC35H1 SLC36A3 SLC37A2 SLC37A4 SLC39A14 SLC39A3 SLC41A1 SLC4A5 SLC5A8 SLC7A11 SMC6 SMPD3 SNRNP48 SOCS5 SP140 SPI1 SPINT2 SPIRE1 SRI STAM2 STAR STOML2 STX7 STXBP2 SYNPR SYP TAPT1 TBC1D10C TBC1D4 TBC1D9 TCF7L2 TEK TFAM TFAP2A TGIF1 THBD THOC6 THY1 TLL2 TMED3 TMEM127 TMEM163 TMEM51 TNFRSF19 TNFSF18 TNRC6B TOB1 TPCN1 TPM1 TPM2 TPM3 TPM4 TRA2B TRAPPC5 TRIB1 TRIM25 TRIM68 TSC22D2 TSPOAP1 TTC39B TUBA3D UBE2B UBE2D2 UBE2H UBE4B UBL5 UCHL5 UNC5A UPB1 VCP VDR VEGFA VPREB3 VPS18 VPS26A VWA3B WDTC1 WIPF2 WNT2B WNT3A WNT8B XK YIPF6 ZBTB38 ZCCHC24 ZFP36 ZFP90 ZFX ZNF160 ZNF827 ZNF830 ZNF84
Column: EMS117977-supplement-Supplementary_Data2.xlsx-6235_preselected_GeneSets-Unnamed_238
Caption: run the final BubbleMap analysis, we used a total of 24 selected gene sets (**Supplementary Data 2**)

Genes (521): AARSD1 ABCB6 ABCC6 ABHD2 ABL1 ACAN ACE2 ACVR1 ACVR1C ADAM10 ADAM12 ADAM9 ADAMTS17 ADAMTS18 ADARB1 ADCY8 ADIPOQ ADO AGFG1 AGGF1 AIM2 AKAP1 AKT2 AKTIP ALDH1A1 ALPG ANKRD26 ANXA13 AP1M1 APOOL AQP4 ARAP2 ARF4 ARHGAP11A ARHGDIB ATP2A2 ATP2A3 ATP2C1 ATP6V0A1 ATP6V0D1 BAHD1 BARD1 BAX BBC3 BBOX1 BCAS1 BCAT1 BCL2 BID BLMH BMF BMPR1A BPIFC BSG BTG2 BUB1B C1QTNF7 C2CD4D C3 C6orf132 CA12 CABP4 CALD1 CAMK2B CAPN12 CARD11 CCDC107 CCL11 CCL4 CCL8 CCNT2 CCR2 CD2AP CD83 CD86 CDAN1 CDC25A CDCA7 CDH6 CDK14 CDK2AP2 CDK5 CDK5R1 CDKL2 CDKN1B CELF4 CFL1 CHD4 CHRDL1 CHSY1 CLEC1B CLIP2 CLTC CNNM1 CNTN4 CNTN6 COL27A1 COL9A1 COMP COPB1 CPA3 CR1 CRACR2B CREB5 CRISP3 CRK CST6 CTC1 CTSS CUX1 CXCL8 CYTL1 DALRD3 DBN1 DCN DCPS DDR1 DDX19A DDX3Y DEFB116 DENR DGAT1 DHRS3 DLG2 DNAH5 DNAI1 DNAJB6 DOK5 DPAGT1 DRD1 DRD4 DRICH1 DSC3 DTNB DTX1 DTX2 DTX3L DYNC2LI1 EAF2 ECE1 ECT2 EDA EEF2 EFEMP1 EFNB2 EGF EGLN1 EGR2 EIF4G2 ELMO1 EML4 ENHO ENPP5 EPHA7 EPN2 ERAP2 EREG ESCO2 ESR2 ETHE1 ETS1 FAAP20 FAM13A FAM13B FAM20A FASTKD1 FAT2 FBN2 FBXL18 FBXO34 FBXO9 FCRL6 FEZF2 FKBP4 FLT4 FN1 FRMD4A FUCA1 GADL1 GALNT4 GAREM1 GARIN5A GATA1 GATC GCG GDPD1 GEMIN4 GEN1 GFI1 GFM2 GHR GIPR GNAO1 GNG4 GNRH1 GPD2 GPR155 GPRASP2 GPT2 GRB2 GRHPR GRTP1 GSE1 GSTM2 H3C1 HADHA HAPLN1 HAPLN4 HERC4 HIBADH HIPK1 HIVEP2 HLA-DPA1 HLA-DQA1 HLA-DRB1 HMGA2 HS3ST1 HS3ST2 HSP90AB1 ICA1 ID2 ID3 IDH3A IFIT2 IFNA21 IFNAR1 IGFBP4 IL12B IL17RC IL2 IL4I1 INSYN2A INTS7 IRF7 ITGAE ITGAM KANSL2 KBTBD8 KCNA3 KCNJ15 KCNMA1 KCP KCTD4 KDELR2 KDM3A KIRREL3 KITLG KLF3 KLK8 KLK9 KMO KMT5A KPNA1 KRT13 LAT2 LCP1 LDB2 LDLRAP1 LETMD1 LIPG LMBRD2 LONRF3 LPAR3 LRR1 LRRC4B LRRC8B LRRC8D LUC7L3 MAGEH1 MAP1A MARCHF6 MARCKS ME3 MEA1 MED20 MEF2D MEGF9 MEIS1 MERTK MEX3B MIF MINK1 MIPEP MLLT11 MLST8 MMP15 MMP28 MOAP1 MORF4L2 MSH5 MSRB1 MSX2 MTNR1B MX2 MYL2 MYOG MYOM2 N4BP1 NAT10 NCDN NDP NECTIN3 NELL2 NFAT5 NFATC4 NFIB NFKBIZ NIBAN1 NIPBL NKIRAS2 NLRP4 NNAT NR1H2 NRK NUB1 NUDT21 NUP98 OLFM4 OPN3 OR10W1 OR7A10 ORAI3 OSBP P2RX5 P2RY1 PABIR1 PACC1 PACSIN3 PADI4 PAK2 PALMD PALS1 PAQR4 PATE4 PCDH7 PDCD6IP PDGFB PDLIM7 PENK PFKFB4 PHYHIPL PI3 PIK3R2 PIK3R3 PIK3R4 PIP4P2 PKD2 PKLR PLAC8 PLAC8L1 PLCD3 PLEKHA1 PLEKHA2 PLP1 PLRG1 PMEPA1 POFUT1 POU5F1B PPBP PPFIBP2 PPM1B PPME1 PPP1R1C PPP1R9B PRDM13 PRKDC PRR16 PSMB7 PSME1 PSME4 PSMF1 PTCHD1 PTK7 PTPRR PUS1 PXMP4 RAB24 RABGAP1 RABGEF1 RALGDS RALGPS1 RAP2B RAPGEFL1 RASGRP2 RCOR3 RESP18 REXO2 RGMA RGN RGS17 RHOBTB3 RHPN2 RIPOR1 RNASE10 ROBO1 RORA RORB RPIA RPL14 RPS15 RRM2 RRP1 RUFY1 RYR1 SCO1 SDHA SDHAF4 SEC14L2 SEC24C SEMA5A SERPINA3 SERPINC1 SERPINE1 SERPING1 SEZ6L2 SFRP1 SH2D3C SH3BGRL SH3GLB2 SHC4 SHMT2 SIK3 SIM2 SIRT1 SLC12A4 SLC12A5 SLC25A28 SLC26A7 SLC39A5 SLC39A8 SLC5A6 SLC7A10 SMAD3 SMARCA2 SMOX SMURF1 SNRNP70 SNRPA SNX10 SNX16 SOX15 SP3 SP7 SPACA6 SPEG SPIC SPOCD1 SPRR1B SQLE SRGAP3 SSBP1 STEAP1B STRAP STX4 SULF1 SVBP SYN2 SYNDIG1 SYNE4 SYT1 TAB2 TATDN1 TBL1X TFEB TFEC TFPI TGFB1 TGFBR3 TGFBRAP1 THEM4 TIMM13 TIPE2 TIRAP TK2 TM9SF3 TMEM266 TMPRSS15 TNFRSF1A TNR TNS4 TOM1L1 TP63 TRAK2 TRDN TRIB1 TRIP6 TRRAP TSC22D1 TSHB TSPAN7 TST TUBB4B TUSC3 UBE2D3 UBE2L3 UBL3 UBR5 UBXN10 UBXN11 USP14 VIM VPREB3 VPS37B VSIG4 VSNL1 VWF WBP11 WIPI1 WIPI2 WNT2B XDH YWHAB ZBED1 ZC3H12A ZCCHC9 ZFHX4 ZFP36 ZFYVE26 ZNF44 ZNF827 ZPR1
Column: EMS117977-supplement-Supplementary_Data2.xlsx-6235_preselected_GeneSets-Unnamed_239
Caption: run the final BubbleMap analysis, we used a total of 24 selected gene sets (**Supplementary Data 2**)

Genes (522): A2M ABCB10 ABCC9 ABHD11 ABLIM3 ACHE ACMSD ACOX1 ACTR3B ADGRG1 ADRB2 AEBP1 AGR3 AGTR2 AIF1 AKR7A3 AKT1 ALDH1A1 ALDH6A1 APAF1 APBB1IP APOB APOC1 AQP3 ARAP1 ARGLU1 ARL1 ARL4C ARPC5 ARTN ASPNAT ATG14 ATOSB ATP1A2 ATP6V1A ATXN7L2 AZGP1 BCAP31 BCL10 BMF BRICD5 BTAF1 BTG1 BTN3A1 C11orf87 C19orf73 C1D C1QTNF4 C1QTNF7 C1orf21 C2CD5 C3AR1 C8G CADPS CALCRL CALM1 CALR CALU CAMK1D CAMK2D CAV1 CCDC88A CCL14 CCL3 CCL8 CCR10 CCR6 CD1E CD36 CD79A CDC20 CDC25A CDC42 CDK11A CDKN1B CDKN1C CDS2 CDYL CEP135 CFB CFH CHD4 CHTOP CIB1 CITED2 CLCN5 CLPTM1 CLSTN2 CNIH1 CNPPD1 CNR1 COL4A2 COL4A6 COL5A3 COL9A2 COMMD3 CORO1A CR2 CRCP CREB5 CRK CSRP1 CST7 CTAG2 CTF1 CTSA CTSK CTTNBP2NL CYCS CYP2D6 DAPK3 DCSTAMP DCTN3 DDB1 DDX50 DEFA1B DHTKD1 DHX33 DNAJB2 DOCK3 DPF1 DYM DYNAP DZIP3 E2F3 E2F6 EBF3 EDA EDEM1 EDN2 EFNB3 EGLN2 EHD2 EIF3L ELF1 ELF4 EML3 ENO2 ENTPD2 ENTPD7 EPAS1 EPB41L1 EPSTI1 ERCC1 ERF ERG ERN1 ERO1A EVX1 EXOC2 EYA1 FAF1 FAH FBXO33 FERMT2 FGFR1 FGG FLT1 FOXL2 FOXP1 FOXP3 FZD1 G6PD GABARAPL1 GABBR1 GAS6 GATA2 GCM2 GCSH GIP GIPC1 GLMN GNAO1 GNB5 GPR143 GPR3 GPRASP3 GPS2 GSK3B GSTZ1 HAPSTR1 HDAC11 HELQ HEXB HGS HLA-A HLA-DMA HOXA2 HPN HRC HS3ST2 HSP90AB1 HSPA5 HSPD1 HSPH1 HTRA1 ICA1 ID3 IFI16 IFI6 IFT25 IGFBP7 IL15 IL15RA IL20RA IL5 IL5RA IMMP2L IRF8 IRX2 IRX3 IRX6 ISL1 ITGB7 ITPKA JADE3 JPH1 JUNB JUND JUP KANSL1 KAT6B KBTBD8 KCNA1 KCND2 KCNG4 KCNN1 KCNN3 KDF1 KDM3A KDM4C KIDINS220 KIF1B KIF23 KIT KLF2 KLF5 KLK3 LARP1 LASP1 LCP2 LHX6 LIMK1 LIN28A LIPG LMOD3 LONP1 LPCAT3 LRG1 LRIG1 LRMDA LRRC19 LSM12 MAFF MAG MAP1A MAP3K3 MARCHF6 MARCKS MBNL1 MBNL2 MBOAT7 MBTPS1 MBTPS2 MCUR1 MEA1 MED13 MED26 MEPCE MFGE8 MGAT5B MORC3 MPG MR1 MRPS31 MSI1 MSI2 MST1 MT1M MTMR8 MYD88 MYH10 MYH11 MYH4 MYH9 MYL11 MYL3 MYO1A NARF NBEAL2 NBL1 NDP NDUFA5 NDUFA9 NDUFC1 NDUFC2 NEK2 NF1 NFATC3 NFATC4 NHERF1 NIPBL NLRC4 NME4 NMT1 NNT NOB1 NOG NOL6 NOTCH3 NPAS3 NPTX1 NR3C1 NRAS NRGN NTRK2 NTSR2 NUAK1 NUDT1 NUMB OAS1 ODAPH ODF2 ODR4 OR10K2 OR2T2 OSTM1 OTUD4 PABIR2 PAFAH1B1 PAK3 PALMD PANX3 PCCA PCDH8 PCDHGC3 PCGF5 PCK2 PCM1 PDCD10 PDK1 PEX5L PF4 PGLYRP1 PGLYRP2 PHLDB1 PIK3R1 PITX2 PKIA PLA2G4A PLAC1 PLEKHB2 PLOD3 PLPBP PLPPR1 PLSCR2 POFUT1 POLE3 POLR3A POMT1 POU3F2 PPARGC1A PPP1R12A PPP3CA PPP3R2 PRDM12 PRDM16 PRELID1 PRKX PRM1 PRNP PRPF18 PRPF4 PRPF40B PRR5L PRR7 PSCA PSME2 PTCHD1 PTGES2 PTPRC PTTG1IP PXDC1 QKI RAB11FIP5 RABL6 RAP2B RASGRP3 RASL11B RBM6 RBPJL RDX REXO2 RFX5 RIN2 RMI2 RNF111 RNF128 ROM1 RPA2 RPL10 RPL10L RPL13 RPL24 RPL31 RPL34 RPL36A RPS3A RRBP1 RRP8 RSF1 RTL3 SAMSN1 SC5D SCT SDC1 SDF2L1 SEC61A1 SELPLG SEMA3E SEZ6L2 SF3A2 SGCE SH3GL1 SIRPA SIRT1 SKAP1 SLC11A1 SLC12A9 SLC15A1 SLC19A1 SLC25A10 SLC30A1 SLC31A1 SLC35H1 SLC7A2 SLC8A3 SLC9A1 SLPI SMAD1 SMARCE1 SMPD3 SNRNP25 SNTB2 SNX10 SON SP3 SP6 SPATS2L SPC24 SPOCK2 SPOPL SRSF2 SRSF3 ST3GAL6 STAMBP STC2 STOML2 SULT1E1 SULT2A1 SUMO4 SYNE3 SYNPO SYNPR TALDO1 TATDN2 TBX1 TCP11L2 TCTA TEAD1 TEK TFDP1 TFRC TGFBI THOC6 THOC7 TIMM10 TMBIM1 TMED5 TMEM106B TNF TNFRSF1A TNFRSF21 TNFRSF4 TNFSF4 TNPO3 TNS1 TOP2A TOR3A TPD52L2 TRIM34 TRIM6 TRPC7 TSPO TUBB2B TXN UACA UBE2S UBE2W UBE4B UBL3 UBXN11 UMPS UNC13D UTP18 VAT1 VIP VPS11 VPS26A VSTM2A WFDC2 WIPI2 YBX1 YRDC ZBED5 ZFAND1 ZFHX4 ZNF117 ZNF608 ZNFX1 ZP2 ZSWIM8
Column: EMS117977-supplement-Supplementary_Data2.xlsx-6235_preselected_GeneSets-Unnamed_240
Caption: run the final BubbleMap analysis, we used a total of 24 selected gene sets (**Supplementary Data 2**)

Genes (514): ABCA9 ABHD13 ABT1 ACAN ACAP1 ACBD3 ACKR3 ACTR1A ACVR1B ADAM23 ADCY2 ADCY6 ADGRA2 ADGRG4 ADH7 ADPGK ALKBH3 ALOX15B ALPI AMIGO1 ANKLE2 ANTXR1 ANXA9 APAF1 APEX2 APOB APOBEC3A APPBP2 ARG1 ARPP21 ATF4 ATP1A1 ATP2B1 ATP2B2 ATP5MC1 ATP5PB ATP5PD AURKAIP1 AVPI1 AVPR1A AXIN1 AXL B3GALT2 BAIAP2L2 BBIP1 BCAR3 BEST3 BID BMPR1A BMPR2 BTF3L4 BTG3 C12orf57 C2CD2 C2CD4A C2orf15 C7 C8B CA14 CACNA2D2 CAMK1D CAPG CASC3 CCL1 CCL19 CCL23 CD300E CD44 CD47 CD48 CD5 CD74 CDC25A CDK11A CDK4 CDK5R1 CDT1 CEBPB CEBPG CELF4 CERS6 CGNL1 CHD4 CHEK1 CLBA1 CLCF1 CLDN1 CLN5 CLU CNOT1 COL4A1 COL4A2 COL6A1 COL9A1 COL9A3 COMMD3 COMT COX4I1 COX7B2 COXFA4 CR1 CR2 CREB5 CRHR2 CRKL CRLF1 CSNK2A2 CST8 CTC1 CTDSPL2 CUX1 CXCL3 CXCL8 CYB5A CYTH2 DAP DBI DCX DDHD1 DDIT4 DDT DDX60 DENND4B DET1 DEUP1 DHRS2 DHX15 DIPK2A DLK1 DMTF1 DNALI1 DRD3 DSC2 DSG2 DST DTX1 DTX3L DUSP5 E2F1 EFHD2 EGR3 EIF5 EPCAM ERO1A ERP29 ESPL1 ESRP1 ETHE1 EVI2B EXOC6B EXOSC4 FABP1 FADD FAM174A FARSA FBL FCGR2B FEZF2 FHDC1 FHOD1 FIGN FLOT1 FOXO1 FOXS1 FSHB FUT4 FUT5 FYTTD1 GAA GAB2 GALNT4 GAN GCHFR GDAP2 GDPD2 GGH GGPS1 GHR GJA4 GK3 GNAO1 GPAT4 GPC3 GPRC5B GREB1 GSPT1 GSTP1 GTF3C1 GUK1 H3C2 H4C8 HAT1 HBZ HCK HDAC1 HINT1 HIPK1 HLA-B HLA-DQA2 HLA-DRA HLA-DRB5 HLA-E HNRNPC HOXA11 HOXA7 HOXB7 HOXC10 HOXC11 HPS5 HS3ST5 HSPA4 HSPA8 IFIH1 IFIT2 IFITM2 IFNL2 IGF2BP1 IGSF21 IL23A IL4 ING3 INPP1 INPP4B INVS IQCE ITGAX ITIH5 ITPR3 JAML KCNH1 KCNH8 KCNJ4 KCNN3 KCNQ4 KIAA0232 KIF23 KITLG KLF6 KLHL24 KLK9 KPNA2 KRT8 KRT86 LHX9 LONP1 LPCAT3 LPIN1 LRATD2 LRRC8B LRRFIP2 LSM12 LTBR LYL1 LYN LYRM7 MAOA MAP4 MAPK6 MAPK8IP2 MARCHF6 MATN4 MCOLN3 MDGA1 MED13 MEF2C MESP1 MGST2 MICALL1 MITD1 MORC3 MPC1 MRPL33 MRPL58 MRPL9 MRPS18B MSH5 MTREX MTURN MUC5B MXRA7 MYBPC3 MYC MYLK MYO10 MYO18A MYRF NAB1 NANOS1 NAT10 NAT9 NBR1 NCF4 NCOA1 NCOA5 NDC80 NDP NDUFA11 NDUFS1 NEK9 NEUROG2 NEXN NF1 NFIB NFIX NFX1 NFYB NIBAN1 NID2 NKIRAS2 NPTX1 NPTX2 NR3C2 NUP155 ODAM OMA1 OPTN OR10K1 OR1N1 OTP PAK5 PALM2AKAP2 PAM PCDH7 PCDH9 PCDHB4 PCDHGC3 PCOLCE PCTP PEX11B PEX5 PFKFB3 PHB2 PICK1 PIM1 PLA2G1B PLCB2 PLEKHG1 PLP1 PLP2 PLPP6 PML PNMA1 PNPT1 POC1A POU2F1 PPM1B PPM1E PPP1R12A PPP1R12C PPP1R16B PPP2R2A PRKCI PRPF4 PSMC2 PSMD13 PSME2 PSME3 PSPN PTBP1 PTEN PTGER1 PTH1R PTK2 PTMS PTN PURA PURB QRICH1 RAB40C RALA RASGRP4 RBM33 RCBTB2 RDH11 REEP1 REL REST RET RHOG RMI2 RNF40 RNF44 RPL35A RPS6KA5 RSU1 S1PR5 SALL4 SAMSN1 SCN1B SCNN1B SCNN1G SDC2 SDC3 SDC4 SDHB SEH1L SEMA6A SERPINA5 SERPINA6 SESN3 SFRP1 SGPP1 SH2D1A SH3BP5 SHISA2 SIRT6 SLC12A4 SLC16A3 SLC17A3 SLC22A16 SLC35A5 SLC35G3 SLC36A1 SLC38A1 SLC39A5 SLC3A2 SLC67A2 SLC6A19 SLC6A8 SMAD2 SMC1A SMS SNRPB2 SNX13 SNX17 SNX9 SOWAHC SP6 SP8 SPATA32 SPATA6 SPC25 SPHK2 SPTLC1 SRC SRSF2 ST3GAL2 ST8SIA2 STARD13 STEAP2 SULF1 SYCN SYNPR SYT12 TAB3 TAP1 TAS2R46 TBC1D13 TBC1D31 TBCB TBXT TCF7L1 TFEB TGIF1 TGM2 TGM5 THBS1 THPO TIMP2 TK2 TMC8 TMED9 TMEM123 TNFAIP2 TNFRSF18 TNFRSF21 TNPO2 TP53BP1 TPM3 TPM4 TRAF3 TRIB1 TRIM2 TRIM27 TST TUBG1 TUT7 TYRP1 UBE2N UBE3C UBE4B UBR5 UGT2A3 UQCR10 UQCRC1 UQCRH USP6NL UTRN VAMP7 VASP VAT1 VAV2 VCAM1 VPS33A VPS37B VWF WBP1L WDR48 WNT1 WSB1 WWC1 YWHAE ZBTB18 ZC3H3 ZDHHC3 ZFHX4 ZFP36L2 ZNF322 ZNF410 ZNF471 ZNF593 ZPBP2 ZRANB1 ZSCAN29
Column: EMS117977-supplement-Supplementary_Data2.xlsx-6235_preselected_GeneSets-Unnamed_241
Caption: run the final BubbleMap analysis, we used a total of 24 selected gene sets (**Supplementary Data 2**)

Genes (511): AASS ABCA1 ABHD6 ABL1 ACAN ACE2 ACOX1 ACSL1 ACSL3 ACTR10 ACVR2A ADAM17 ADAMTS10 ADCY9 ADGRB2 ADIPOQ AK1 AKAP12 AKIRIN2 AKT3 ALB ALDH1A2 ALDOA ALDOC AMD1 APPL2 ARHGAP1 ARID3A ARMC1 ARPC4 ARPP21 ARRB1 ASPNAT ATP2B3 ATP2C1 ATP5F1C ATP5MC2 ATP5PB BAG4 BAMBI BCL10 BMPR1A BRD3OS BRINP3 C6orf62 C9 CA4 CACFD1 CADPS CALM1 CAPN15 CAPN3 CASP1 CASQ1 CCDC107 CCL20 CCL4L2 CCNE1 CCNG1 CCR10 CCSER1 CCT2 CD24 CD36 CD38 CD40LG CD79A CD86 CDK11B CDK16 CEBPB CELF4 CELF6 CEMIP CEP95 CES1 CFL2 CHMP5 CHST4 CHST8 CIMAP1B CISH CKLF CLEC10A CLEC2B CLEC4M CLIC2 CLVS1 CNKSR2 CNN1 CNNM1 COL13A1 COL25A1 COL27A1 COL4A3 COL4A5 COL6A2 CPLANE1 CRK CRMP1 CSF2RA CST9 CTSF CTSW CTTNBP2NL CUX1 CXCL10 CXCL12 CXCL13 CYB561A3 CYBB DALRD3 DBNDD2 DCAF1 DCAF8 DCLK1 DCN DCX DDX17 DDX43 DENND4C DHRS2 DHRS3 DLC1 DMAC2L DNAH7 DNAJB4 DNAJB6 DNMT3L DPYSL2 DRD5 DSG3 DZIP1 E2F1 EBF2 EDEM3 EFNA1 EGLN2 EMC3 EMILIN1 ENDOD1 ENO3 ENPEP EPB41L4A EPHA4 EPN1 EPO ERAL1 ERCC6 ERG ERRFI1 ESM1 ETV4 EXT1 EYA1 F9 FAF1 FASLG FBLN2 FBN2 FDFT1 FEV FH FICD FIGN FKBP5 FNDC3A FSHR FUOM FZD10 GALNT2 GARIN1A GBP5 GCM2 GDAP1 GEMIN6 GNAO1 GP1BA GPCPD1 GPR4 GPRC5B GRHL1 GRM7 GSTCD GUCY1A1 H2BC5 H3C10 HACE1 HCN2 HDAC5 HDAC9 HECTD1 HLA-E HMBOX1 HMGA1 HMGCL HMGXB4 HNRNPC HOXA3 HPN HS3ST2 HS6ST2 HS6ST3 HSD17B2 HSPA12A HSPA2 ICOS IDUA IFI16 IFI30 IFIH1 IFIT3 IFNA16 IFNA2 IFNB1 IFT25 IGFBP1 IL10RB IL2 IL27 IL2RA IMP3 INS IPCEF1 IRF1 IRS1 ISL1 ITGB1 ITPK1 JAKMIP1 JAM3 JMJD1C JUNB KBTBD12 KCNA7 KCNAB1 KCNJ11 KCNK12 KCNN1 KCNN3 KCTD6 KDM3A KIT KLHL14 KLHL9 KPNB1 KRT7 L2HGDH LACRT LAX1 LCK LDLRAD3 LIMCH1 LIMK2 LKAAEAR1 LRRC36 LSR MAFB MAK16 MAN1C1 MAP3K3 MAPKAPK3 MAPRE3 MARCHF3 MCTP1 MEP1A MERTK MESP1 MGAT4B MMP17 MNDA MPPED2 MRPL36 MRPS10 MSI1 MST1R MSTN MYBPH MYH3 MYH7B MYL4 MYO10 MYO18A MYT1 N4BP1 NBEA NCAPH2 NCDN NCKAP5 NCOR2 NDUFA3 NDUFA6 NEB NENF NEXN NFIA NGEF NHERF2 NIPBL NME8 NMT1 NOD1 NOL4 NPHP3 NPR1 NPTX1 NRGN NRXN1 NSMAF NTRK2 NUP153 NUP62CL NUTF2 OR10A7 OR6Y1 ORC1 ORM1 OVOL1 P2RX3 PAFAH1B1 PAFAH2 PAK2 PALMD PBK PCDHB10 PCF11 PCNP PDC PDLIM1 PEX11A PHLDA1 PICALM PIGV PIK3C2G PIK3R1 PIM1 PIPOX PLA2G15 PLA2G4F PLOD1 PLP2 PLPP3 PLXNB3 PLXND1 PMCH PNLIP PNN PODN POR POU1F1 POU3F1 POU3F4 PPARGC1B PPME1 PPP1R9B PPP2R1A PRDM12 PRDM13 PRR5L PRSS3 PSMC2 PSMC5 PSME3 PTH1R PTK2 PVR PWWP3B QRICH1 RAB1A RAB4B RAG1 RALGDS RALY RASGRP3 REEP6 REL RGS17 RIPK4 RND3 RNF128 RNF138 RNF31 RNF44 ROM1 RPA3 RPAP1 RPL36A RPS15A RPS24 RRP15 RSAD1 RSPO3 S100A10 SALL3 SAMD12 SAMSN1 SART1 SAXO6 SCG2 SCGN SCN5A SCNN1G SEC11A SEMA3A SFRP2 SHCBP1L SIRPB1 SIRT3 SIRT4 SKAP2 SLC12A2 SLC18B1 SLC22A11 SLC25A4 SLC25A6 SLC2A3 SLC31A2 SLC36A1 SLC39A4 SLC7A2 SLC9A1 SLC9A6 SLCO2A1 SMAD2 SMAGP SMC5 SMO SMYD5 SNRNP25 SNRPD3 SORL1 SP140L SP3 SP4 SP7 SPAG9 SPRED3 ST13 STAB1 STAG2 STARD3NL STX17 STYXL1 SYK SYNPR TAFA2 TAGLN2 TAOK1 TAPT1 TAS2R39 TBC1D25 TBL1X TCEAL8 TCN2 TCTN2 TERF2 TET3 TFAP4 TGFB1 TIMM8B TLR4 TLR8 TMC5 TMEM150A TMEM168 TMEM222 TNFRSF13B TNFSF4 TNR TNS3 TOR1B TP63 TPM2 TRAK1 TRIB1 TRIM25 TRIM29 TRPC4 TSPAN5 TUBA4A TXN TXNIP UBAP1 UBE4B UCHL1 UNC13C UQCC3 USP19 USP47 UTS2R VAPB VDAC1 VEGFA VEGFC VNN1 VPS16 VPS26A WDR18 WIPF1 WIPI1 WT1 XPO7 ZCCHC24 ZER1 ZFP36 ZFYVE26 ZKSCAN1 ZNF160 ZNF593 ZP3 ZUP1
Column: EMS117977-supplement-Supplementary_Data2.xlsx-6235_preselected_GeneSets-Unnamed_242
Caption: run the final BubbleMap analysis, we used a total of 24 selected gene sets (**Supplementary Data 2**)

Paper: PMC7610367 (part 10 of 42)
